Gene lists read by software from the paper's tables and supplementary files (Rummagene). Names were converted to human gene symbols, whatever the organism studied; row order is not kept.

Genes (5): C3, C4A, C5, C6, C7
Column: AJNS-14-58.nxml--Level
Caption: [Grade 2 and Grade 3; Table 2] and 43 (18.09%) had perforated the pedicle [**Table 3**]  Number of perforated pedicles according to cervical levelsC3C4C5C6C7Total (%)

Paper: PMC6417301
